Paper: PMC4899801
Source: Rummagene, which extracts columns of genes from supplementary tables. Genes are given as human symbols even where the study used another organism, and not in the table's order.

Column: srep27622.nxml--Gene_Name
Caption: were synthesized by Sangon Biotech (Shanghai, China). The primer sequences used are shown in **Table 1**  Sequences of primers for quantitative real-time polymerase chain reactionALPOCNRUNX2COL1A1β-cateninDKK1SOSTHSPA1A18S
Genes (6): BGLAP COL1A1 DKK1 HSPA1A RUNX2 SOST
